Source: Rummagene, which extracts columns of genes from supplementary tables. Genes are given as human symbols even where the study used another organism, and not in the table's order.

Genes (11): CA2, CD68, CXCL11, HIF1A, IGF2, IL1B, IL1RN, INS, MRC1, RPLP0, VEGFA
Column: pone.0220064.s002.doc-0-Gene_symbol
Caption: listing of assays (Applied Biosystems), gene names, and assay identification number is given in **S1 Table**  Gene expression assays used for real-time qPCR.(DOC)  Click here for additional data file

Paper: PMC6641198
